Paper: PMC11604450
Source: Rummagene, which extracts columns of genes from supplementary tables. Genes are given as human symbols even where the study used another organism, and not in the table's order.

Column: Table2.XLSX-Sheet1-symbol
Genes (10): DENND1A FNTA GNAZ METTL24 RASA3 THRAP3 TSC22D1 TXNDC8 YPEL5 ZNF589

Column: Table1.XLSX-Sheet1-ENSEMBL
Genes (893): A2ML1 AADACL3 AAGAB AASDH ABCA1 ABCA13 ABCC12 ABI1 ABL2 ACAD9 ACO1 ACSM4 ACTL7B ACVR1 ADCY10 ADCY3 ADGRF5 ADGRV1 ADO AFTPH AGBL1 AGL AGPAT2 AHCTF1 AHCYL1 AHCYL2 AIFM3 AKAP7 AKIRIN2 AKTIP ALCAM ALDH1A1 ALG14 ALG6 ALKBH3 ALKBH7 ALOX5 AMN1 ANGPT1 ANGPTL6 ANKDD1A ANKFN1 ANKHD1 ANKRD55 ANTXR2 AP1M1 AP3S2 APBA1 APP APPL1 AQP8 ARHGAP12 ARHGAP15 ARID2 ARID5B ARPIN ARRDC3 ASAP2 ASIC2 ASXL2 ATG16L2 ATG3 ATM ATOH8 ATP11B ATP2B4 ATP8B1 ATP8B4 ATRN ATXN7 AXDND1 B3GAT2 B3GNT6 BACH1 BANP BASP1 BAZ2B BCAR3 BCAS3 BCL2 BCL2L11 BCL6 BDNF BEND5 BFSP1 BICD1 BID BMP10 BMP2 BNIP3L BPIFB1 BRCA1 BRCA2 BTAF1 BTBD2 BTBD7 BTLA BUB1 BZW1 C1QL3 C1orf185 C3orf49 C6orf141 CAAP1 CAB39L CACNA1D CALHM6 CAMLG CAMTA1 CASP14 CASP8 CBLIF CCDC102B CCDC125 CCDC59 CCDC88C CCDC91 CCDC92 CCL22 CCL3 CCNY CCR10 CCR3 CCR9 CCSER2 CCT6B CD177 CD180 CD200R1L CD300LB CD33 CD44 CD53 CD55 CDC20 CDC23 CDC42SE2 CDCA7L CDH23 CDH4 CDK11B CDK13 CDK4 CDK5R1 CDK5RAP2 CDK7 CDK8 CDS1 CEACAM21 CELF3 CEP63 CEP70 CEP95 CEP97 CFAP100 CFAP126 CFAP20DC CFAP418 CHCHD3 CHRNA6 CHST1 CLCA4 CLDN18 CLEC2L CLEC3B CLK1 CLTCL1 CNOT4 CNR1 COL28A1 COPS8 CORO1A COX7A2L CPA6 CPAMD8 CPLANE1 CPM CPNE4 CPNE5 CPQ CREB1 CREB5 CRYGN CSTA CTXN3 CUX1 CWC27 CXCL10 CXCL17 CXCL6 CYCS CYP3A5 CYP4F2 CYRIA DAB2 DAW1 DCAF10 DDI1 DDX25 DDX46 DEFA1B DENND1A DEPDC1B DESI2 DHODH DIS3L2 DISC1 DLEC1 DLGAP1 DLX2 DMAC1 DMRTA2 DMXL2 DNAH1 DNAJC13 DNAJC24 DNAJC5B DOCK10 DOCK2 DOCK5 DOCK8 DOP1A DOT1L DRAM1 DRC5 DTNBP1 DUSP16 DYNC1LI1 DYNLT2B DYSF ECI2 ECT2 EDEM3 EDN1 EEIG2 EFCAB9 EFNA5 EIF2AK2 ELMO1 EMB EMC8 EMSY ENPP2 EP400 EPAS1 EPC2 EPG5 EPHB3 EPM2A EPPK1 ERI2 ESM1 ETS1 EVC2 EXO5 EXOC3 EXOC6 F3 FAAH FAF1 FAF2 FAM13A FAM178B FAM76B FAM8A1 FBXO38 FBXW11 FBXW2 FDX1 FECH FEM1C FEZ2 FGF1 FGFR1OP2 FGGY FGL2 FHIT FLRT2 FLVCR1 FN1 FNDC1 FNTA FOCAD FOXC1 FOXJ2 FOXN2 FOXP1 FPR1 FSAF1 FSD1L FZD5 G2E3 GAB2 GABBR2 GADL1 GALK2 GALNT1 GALNT15 GALNT3 GAS7 GATA3 GBE1 GBP4 GDF10 GDI2 GEMIN5 GFI1 GLP2R GLT1D1 GNAL GNAQ GNAZ GNG10 GNPNAT1 GOSR1 GOT2 GPHN GPR12 GPR160 GPRIN2 GREB1L GSDMC GSDME HACE1 HACL2 HAO1 HAT1 HCAR3 HCN4 HEATR6 HECW2 HELLS HENMT1 HERC2 HERC3 HES1 HES6 HEXB HGH1 HIF1AN HIRA HLX HMGN2 HOMER3 HORMAD2 HP1BP3 HRH2 HRH4 HSD17B11 HSD17B2 IBTK ICA1 IFFO2 IFITM3 IFT88 IGF2R IGFBP2 IGSF23 IKZF4 IL18 IL1RN IL37 IL6 INA INHBA INO80 INPP5A INSIG1 INSM2 IPO11 IRF2 IRF4 IRS2 ITGA6 ITGA8 ITGBL1 ITPKA ITPRIPL2 JARID2 JDP2 KAT2B KATNA1 KATNBL1 KATNIP KBTBD7 KBTBD8 KCND3 KCNG2 KCNH8 KCNJ3 KCNMA1 KCNV2 KCTD18 KDM4B KDM7A KIAA0825 KIF13B KIR2DL1 KIT KL KLF11 KLF4 KLF6 KLHL28 KLHL29 KLHL32 LAMA1 LARS1 LCLAT1 LDLRAD3 LGALS3 LGALS9C LGSN LHFPL6 LILRB5 LLPH LNPK LOXHD1 LPP LRRC17 LRRC49 LRRC8C LRRFIP1 LRRIQ4 LRRN1 LVRN LY6H LY86 LYZL4 MACF1 MAP3K1 MAP9 MAPK8 MAPKAP1 MARCHF10 MAST2 MAST4 MBNL1 MBP MCF2L2 MDGA2 MDH1 MED15 MED18 MED21 MED30 MED9 MEF2A METTL21A METTL24 METTL9 MFAP1 MGAM MGAT4A MICAL3 MKI67 MKLN1 MME MND1 MON2 MPEG1 MPHOSPH6 MPHOSPH9 MPZL2 MROH7 MRPS23 MRPS5 MS4A4A MSANTD3 MSI2 MSRB3 MTA3 MTERF2 MTMR6 MTPN MYH9 MYO5A MYOG MYOM2 MYOZ1 MYRIP MYT1L NANOG NAPB NAXD NBN NCOA2 NDFIP2 NDNF NDUFAF6 NDUFAF7 NEB NEDD4L NEGR1 NEK7 NEMP1 NEMP2 NETO2 NEXN NFIA NFIB NMD3 NME6 NMI NMNAT2 NNAT NOCT NOL8 NOTO NRBF2 NRG4 NSD3 NUP133 NUP214 NXPE3 NXPE4 NYAP2 OR10K2 OR10V1 OR10Z1 OR52K2 OR56A4 OR6N2 OSTM1 OTOL1 OVOL2 PARP6 PATL1 PAWR PBK PBX1 PCNX1 PDE4B PDE4D PDE8B PDYN PGLYRP4 PHACTR1 PHAF1 PHIP PIAS1 PIERCE2 PIK3R5 PIK3R6 PIM1 PIP4K2A PIWIL4 PJA2 PKD1L1 PKHD1L1 PKN2 PLA2G4D PLA2G4E PLA2R1 PLB1 PLBD1 PLCB1 PLCD1 PLEK PLEKHA1 PLEKHM3 PLN PLSCR1 PMP22 POLI POLN POLR1F POU2AF3 POU5F1B PPIC PPME1 PREP PRH2 PRKACG PRKAG1 PRKAR1A PRKCI PRKG1 PRORP PRPF38A PRR16 PRRC1 PRSS55 PSMA1 PTER PTGER4 PTGIS PTPN12 PTPRB PTX3 PUM3 PVALEF PYGM QKI RAB31 RAD51D RADIL RALGAPA2 RALGDS RASA2 RASA3 RASD2 RASGRP1 RASGRP3 RB1 RBL2 RBM25 RBMS1 RBP7 RBPJ RCAN1 RCHY1 RCOR3 RCVRN RERE REV1 RFX3 RGS6 RHBDD1 RIC1 RIGI RNASE2 RNASE3 RNF125 RNF13 RNF144A RNF26 RNGTT RNLS RP1L1 RPAIN RPAP3 RPE65 RPH3A RPS3A RPTOR RSPO2 RSRC1 RUNX1 RXFP2 S100A12 S1PR1 SAMTOR SAP130 SAP30 SARAF SBDS SCAPER SCG2 SCLT1 SCN2B SCN9A SDAD1 SDK2 SEC16B SEL1L SELENON SEMA3A SEMA6A SERBP1 SESN3 SETBP1 SF3B1 SGPL1 SH2D3C SH3RF1 SH3TC2 SHLD1 SHOC1 SIGLEC5 SIPA1L1 SIRPD SKA1 SLAIN1 SLC16A12 SLC1A1 SLC1A7 SLC22A23 SLC24A1 SLC25A16 SLC28A3 SLC30A9 SLC35A3 SLC35F2 SLC35F3 SLC4A4 SLC4A7 SLC5A9 SLC6A20 SLC7A10 SLCO2A1 SLCO3A1 SLCO5A1 SLITRK1 SMAD6 SMAP1 SMIM15 SMPDL3A SMURF2 SNCA SND1 SNRNP200 SNRNP27 SNRNP48 SNX18 SNX7 SOHLH1 SORCS1 SP100 SP3 SP4 SPARC SPART SPATS2L SPDYE3 SPEF2 SPG11 SPTAN1 SPTLC1 SPTSSB SRPK2 ST18 ST3GAL5 ST6GALNAC3 STARD4 STEAP1B STEAP4 STK24 STK35 STK39 STPG4 STRADA STX3 SUCLA2 SUCO SUGCT SULT1B1 SULT1C4 SUSD1 SV2B SVEP1 SYNE1 SYNJ1 SYNPO2 SYT15 SYT6 TAF12 TAF15 TAFA2 TANC1 TANGO6 TAS2R30 TAT TBC1D1 TBC1D14 TBC1D23 TBC1D30 TBC1D4 TBC1D5 TBCA TBCEL TCF24 TEX101 TFB1M TFCP2L1 TFDP2 TGFBR1 TGFBR2 TGIF1 TGM3 THAP9 THBS1 THBS2 THRAP3 THSD1 TIGD4 TLE1 TLE4 TLK1 TLR1 TMC3 TMCC2 TMEM100 TMEM120B TMEM131 TMEM132B TMEM132E TMEM135 TMEM154 TMEM163 TMEM170B TMEM182 TMEM200B TMEM252 TMEM263 TMEM39A TMEM71 TMEM87B TMTC1 TMTC2 TNFRSF10B TNIK TNKS2 TNR TOGARAM2 TOP1 TP53INP2 TPGS2 TRAF4 TRAFD1 TRAM2 TRAPPC3L TRERF1 TRIM37 TRIM55 TRIM69 TRIM9 TRIO TRIP11 TRPM1 TRPM2 TRPS1 TSC22D1 TSC22D2 TSG101 TSN TSNARE1 TSPAN15 TTYH3 TUBA1B TXNDC17 TXNDC8 TYW1B UAP1 UBA6 UBAP2 UBE2W UBR5 UFL1 UGGT2 ULK4 UNC5A UQCC1 UQCC5 USP6NL UTP6 VASH2 VCL VEGFC VIRMA VPS13A VPS13B VPS39 VPS41 VPS54 VRK1 VXN WASHC2C WDR19 WLS WNT8B XCR1 XKR5 XYLT1 YPEL5 YRDC ZBTB10 ZBTB7C ZC2HC1B ZC3H6 ZC3HC1 ZCWPW2 ZDHHC21 ZFAND5 ZFP64 ZFPM1 ZKSCAN7 ZMYM6 ZNF20 ZNF217 ZNF234 ZNF264 ZNF280D ZNF318 ZNF365 ZNF407 ZNF566 ZNF589 ZNF609 ZNF736 ZNF831 ZNRF1 ZZZ3

Column: Table1.XLSX-Sheet1-SYMBOL
Genes (893): A2ML1 AADACL3 AAGAB AASDH ABCA1 ABCA13 ABCC12 ABI1 ABL2 ACAD9 ACO1 ACSM4 ACTL7B ACVR1 ADCY10 ADCY3 ADGRF5 ADGRV1 ADO AFTPH AGBL1 AGL AGPAT2 AHCTF1 AHCYL1 AHCYL2 AIFM3 AKAP7 AKIRIN2 AKTIP ALCAM ALDH1A1 ALG14 ALG6 ALKBH3 ALKBH7 ALOX5 AMN1 ANGPT1 ANGPTL6 ANKDD1A ANKFN1 ANKHD1 ANKRD55 ANTXR2 AP1M1 AP3S2 APBA1 APP APPL1 AQP8 ARHGAP12 ARHGAP15 ARID2 ARID5B ARPIN ARRDC3 ASAP2 ASIC2 ASXL2 ATG16L2 ATG3 ATM ATOH8 ATP11B ATP2B4 ATP8B1 ATP8B4 ATRN ATXN7 AXDND1 B3GAT2 B3GNT6 BACH1 BANP BASP1 BAZ2B BCAR3 BCAS3 BCL2 BCL2L11 BCL6 BDNF BEND5 BFSP1 BICD1 BID BMP10 BMP2 BNIP3L BPIFB1 BRCA1 BRCA2 BTAF1 BTBD2 BTBD7 BTLA BUB1 BZW1 C1QL3 C1orf185 C3orf49 C6orf141 CAAP1 CAB39L CACNA1D CALHM6 CAMLG CAMTA1 CASP14 CASP8 CBLIF CCDC102B CCDC125 CCDC59 CCDC88C CCDC91 CCDC92 CCL22 CCL3 CCNY CCR10 CCR3 CCR9 CCSER2 CCT6B CD177 CD180 CD200R1L CD300LB CD33 CD44 CD53 CD55 CDC20 CDC23 CDC42SE2 CDCA7L CDH23 CDH4 CDK11B CDK13 CDK4 CDK5R1 CDK5RAP2 CDK7 CDK8 CDS1 CEACAM21 CELF3 CEP63 CEP70 CEP95 CEP97 CFAP100 CFAP126 CFAP20DC CFAP418 CHCHD3 CHRNA6 CHST1 CLCA4 CLDN18 CLEC2L CLEC3B CLK1 CLTCL1 CNOT4 CNR1 COL28A1 COPS8 CORO1A COX7A2L CPA6 CPAMD8 CPLANE1 CPM CPNE4 CPNE5 CPQ CREB1 CREB5 CRYGN CSTA CTXN3 CUX1 CWC27 CXCL10 CXCL17 CXCL6 CYCS CYP3A5 CYP4F2 CYRIA DAB2 DAW1 DCAF10 DDI1 DDX25 DDX46 DEFA1B DENND1A DEPDC1B DESI2 DHODH DIS3L2 DISC1 DLEC1 DLGAP1 DLX2 DMAC1 DMRTA2 DMXL2 DNAH1 DNAJC13 DNAJC24 DNAJC5B DOCK10 DOCK2 DOCK5 DOCK8 DOP1A DOT1L DRAM1 DRC5 DTNBP1 DUSP16 DYNC1LI1 DYNLT2B DYSF ECI2 ECT2 EDEM3 EDN1 EEIG2 EFCAB9 EFNA5 EIF2AK2 ELMO1 EMB EMC8 EMSY ENPP2 EP400 EPAS1 EPC2 EPG5 EPHB3 EPM2A EPPK1 ERI2 ESM1 ETS1 EVC2 EXO5 EXOC3 EXOC6 F3 FAAH FAF1 FAF2 FAM13A FAM178B FAM76B FAM8A1 FBXO38 FBXW11 FBXW2 FDX1 FECH FEM1C FEZ2 FGF1 FGFR1OP2 FGGY FGL2 FHIT FLRT2 FLVCR1 FN1 FNDC1 FNTA FOCAD FOXC1 FOXJ2 FOXN2 FOXP1 FPR1 FSAF1 FSD1L FZD5 G2E3 GAB2 GABBR2 GADL1 GALK2 GALNT1 GALNT15 GALNT3 GAS7 GATA3 GBE1 GBP4 GDF10 GDI2 GEMIN5 GFI1 GLP2R GLT1D1 GNAL GNAQ GNAZ GNG10 GNPNAT1 GOSR1 GOT2 GPHN GPR12 GPR160 GPRIN2 GREB1L GSDMC GSDME HACE1 HACL2 HAO1 HAT1 HCAR3 HCN4 HEATR6 HECW2 HELLS HENMT1 HERC2 HERC3 HES1 HES6 HEXB HGH1 HIF1AN HIRA HLX HMGN2 HOMER3 HOMEZ HORMAD2 HP1BP3 HRH2 HRH4 HSD17B11 HSD17B2 IBTK ICA1 IFFO2 IFITM3 IFT88 IGF2R IGFBP2 IGSF23 IKZF4 IL18 IL1RN IL37 IL6 INA INHBA INO80 INPP5A INSIG1 INSM2 IRF2 IRF4 IRS2 ITGA6 ITGA8 ITGBL1 ITPKA ITPRIPL2 JARID2 JDP2 KAT2B KATNA1 KATNBL1 KATNIP KBTBD7 KBTBD8 KCND3 KCNG2 KCNH8 KCNJ3 KCNMA1 KCNV2 KCTD18 KDM4B KDM7A KIAA0825 KIF13B KIR2DL1 KIT KL KLF11 KLF4 KLF6 KLHL28 KLHL29 KLHL32 LAMA1 LARS1 LCLAT1 LDLRAD3 LGALS3 LGALS9C LGSN LHFPL6 LILRB5 LLPH LNPK LOXHD1 LPP LRRC17 LRRC49 LRRC8C LRRFIP1 LRRIQ4 LRRN1 LVRN LY6H LY86 LYZL4 MACF1 MAP3K1 MAP9 MAPK8 MAPKAP1 MARCHF10 MAST2 MAST4 MBNL1 MBP MCF2L2 MDGA2 MDH1 MED15 MED18 MED21 MED30 MED9 MEF2A METTL21A METTL24 METTL9 MFAP1 MGAM MGAT4A MICAL3 MKI67 MKLN1 MME MND1 MON2 MPEG1 MPHOSPH6 MPHOSPH9 MPZL2 MROH7 MRPS23 MRPS5 MS4A4A MSANTD3 MSI2 MSRB3 MTA3 MTERF2 MTMR6 MYH16 MYH9 MYO5A MYOG MYOM2 MYOZ1 MYRIP MYT1L NANOG NAPB NAXD NBN NCOA2 NDFIP2 NDNF NDUFAF6 NDUFAF7 NEB NEDD4L NEGR1 NEK7 NEMP1 NEMP2 NETO2 NEXN NFIA NFIB NMD3 NME6 NMI NMNAT2 NNAT NOCT NOL8 NOTO NRBF2 NRG4 NSD3 NUP133 NUP214 NXPE3 NXPE4 NYAP2 OR10K2 OR10V1 OR10Z1 OR52K2 OR56A4 OR6N2 OSTM1 OTOL1 OVOL2 PAK6 PARP6 PATL1 PAWR PBK PBX1 PCNX1 PDE4B PDE4D PDE8B PDYN PGLYRP4 PHACTR1 PHAF1 PHIP PIAS1 PIERCE2 PIK3R5 PIK3R6 PIM1 PIP4K2A PIWIL4 PJA2 PKD1L1 PKHD1L1 PKN2 PLA2G4D PLA2G4E PLA2R1 PLB1 PLBD1 PLCB1 PLCD1 PLEK PLEKHA1 PLEKHM3 PLN PLSCR1 PMP22 POLI POLN POLR1F POU2AF3 POU5F1B PPIC PPME1 PREP PRH2 PRKACG PRKAG1 PRKAR1A PRKCI PRKG1 PRORP PRPF38A PRR16 PRRC1 PRSS55 PSMA1 PTER PTGER4 PTGIS PTPN12 PTPRB PTX3 PUM3 PVALEF PYGM QKI RAB31 RAD51D RADIL RALGAPA2 RALGDS RASA2 RASA3 RASD2 RASGRP1 RASGRP3 RB1 RBL2 RBM25 RBMS1 RBP7 RBPJ RCAN1 RCHY1 RCOR3 RCVRN RERE REV1 RFX3 RGS6 RHBDD1 RIC1 RIGI RNASE2 RNASE3 RNF125 RNF13 RNF144A RNF26 RNGTT RNLS RP1L1 RPAIN RPAP3 RPE65 RPH3A RPS3A RPTOR RSPO2 RSRC1 RXFP2 S100A12 S1PR1 SAMTOR SAP130 SAP30 SARAF SBDS SCAPER SCG2 SCLT1 SCN2B SCN9A SDAD1 SDK2 SEC16B SEL1L SELENON SEMA3A SEMA6A SERBP1 SESN3 SETBP1 SF3B1 SGPL1 SH2D3C SH3RF1 SH3TC2 SHLD1 SHOC1 SIGLEC5 SIPA1L1 SIRPD SKA1 SLAIN1 SLC16A12 SLC1A1 SLC1A7 SLC22A23 SLC24A1 SLC25A16 SLC28A3 SLC30A9 SLC35A3 SLC35F2 SLC35F3 SLC4A4 SLC4A7 SLC5A9 SLC6A20 SLC7A10 SLCO2A1 SLCO3A1 SLCO5A1 SLITRK1 SMAD6 SMAP1 SMIM15 SMPDL3A SMURF2 SNCA SND1 SNRNP200 SNRNP27 SNRNP48 SNX18 SNX7 SOHLH1 SORCS1 SP100 SP3 SP4 SPARC SPART SPATS2L SPDYE3 SPEF2 SPG11 SPTAN1 SPTLC1 SPTSSB SRPK2 ST18 ST3GAL5 ST6GALNAC3 STARD4 STEAP1B STEAP4 STK24 STK35 STK39 STPG4 STRADA STX3 SUCLA2 SUCO SUGCT SULT1B1 SULT1C4 SUSD1 SV2B SVEP1 SYNE1 SYNJ1 SYNPO2 SYT15 SYT6 TAF12 TAF15 TAFA2 TANC1 TANGO6 TAS2R30 TAT TBC1D1 TBC1D14 TBC1D23 TBC1D30 TBC1D4 TBC1D5 TBCA TBCEL TCF24 TEX101 TFB1M TFCP2L1 TFDP2 TGFBR1 TGFBR2 TGIF1 TGM3 THAP9 THBS1 THBS2 THRAP3 THSD1 TIGD4 TLE1 TLE4 TLK1 TLR1 TMC3 TMCC2 TMEM100 TMEM120B TMEM131 TMEM132B TMEM132E TMEM135 TMEM154 TMEM163 TMEM170B TMEM182 TMEM200B TMEM252 TMEM263 TMEM39A TMEM71 TMEM87B TMTC1 TMTC2 TNFRSF10B TNIK TNKS2 TNR TOGARAM2 TOP1 TP53INP2 TPGS2 TRAF4 TRAFD1 TRAM2 TRAPPC3L TRERF1 TRIM37 TRIM55 TRIM69 TRIM9 TRIO TRIP11 TRPM1 TRPM2 TRPS1 TSC22D1 TSC22D2 TSG101 TSN TSNARE1 TSPAN15 TTYH3 TUBA1B TXNDC17 TXNDC8 TYW1B UAP1 UBA6 UBAP2 UBE2W UBR5 UFL1 UGGT2 ULK4 UNC5A UQCC1 UQCC5 USP6NL UTP6 VASH2 VCL VEGFC VIRMA VPS13A VPS13B VPS39 VPS41 VPS54 VRK1 VXN WASHC2C WDR19 WLS WNT8B XCR1 XKR5 XYLT1 YPEL5 YRDC ZBTB10 ZBTB7C ZC2HC1B ZC3H6 ZC3HC1 ZCWPW2 ZDHHC21 ZFAND5 ZFP64 ZFPM1 ZKSCAN7 ZMYM6 ZNF20 ZNF217 ZNF234 ZNF264 ZNF280D ZNF318 ZNF365 ZNF407 ZNF566 ZNF589 ZNF609 ZNF736 ZNF831 ZNRF1 ZZZ3
